Paper: PMC12229497
Gene lists read by software from the paper's tables and supplementary files (Rummagene). Names were converted to human gene symbols, whatever the organism studied; row order is not kept.

Column: 41467_2025_61105_MOESM3_ESM.xlsx-Sheet1-Unnamed_1
Genes (10): THSD7B, YWHAG, RPL32, YWHAB, YWHAE, YWHAH, CAPN2, YWHAQ, TMEM33, YWHAZ

Column: 41467_2025_61105_MOESM4_ESM.xlsx-Sheet1-Unnamed_1
Genes (117): RCN2, RCN1, KRT17, FEN1, EMD, TIMM44, CORO1C, TRIM29, RPS7, KRT7, HSPA8, TUBA1A, ABCF1, RBM39, LRRC59, RPL32, MYO5A, MYH14, HNRNPM, MYO1B, SEC61A1, MYH10, EPPK1, ANXA2, RPL36A, RPL15, RPL5, PARP1, SEC16A, WDR1, TUBB6, LMNA, CORO1B, MYO1E, DSP, RPS15A, PTBP1, TIMM13, GNAI3, PSMD10, LRRFIP2, RPL34, RPS11, ARHGEF2, TUBB2A, G3BP1, DDX5, KRT8, MYL6, TUBA1C, DNAJA3, SACK1B, IGF2BP1, RPL23, TBL1XR1, CALU, SACK1H, GNB2, HNRNPL, LIMCH1, MYH9, ILF3, KRT80, DDX17, LGALS1, TRIP13, TRIM27, SRSF2, ZC3HAV1, POTEI, CSDE1, AKAP8L, PRKDC, CPA1, TPM4, BAG2, MAT2A, MYO1C, FUS, FBRSL1, LMO7, RPS27, TMPO, FLII, PLEC, SRP9, TMEM33, YES1, KHDRBS1, PRSS56, LGALS3BP, NONO, NCAPH, LGALS3, EIF3A, KRT18, PIGG, CD55, RPL10A, LIMA1, RPL36, RPS23, EIF2S1, RPS20, TUBAL3, TPM3, RPL37A, MYL12B, CAD, RPL8, TPM2, KRT13, DBN1, RPL28, EIF2S2, VIM, SNRPA

Column: 41467_2025_61105_MOESM5_ESM.xlsx-Sheet1-Unnamed_1
Genes (32): APP, GTF2I, GPATCH8, HSPA5, PTPN1, HLA-E, KCNH6, TRAF2, HADHB, TPP2, HADHA, HSPA8, HSPA9, LAMB1, RPL5, TGFBR3, APLP2, ATAD1, HLA-A, ABCD3, GSR, CLTC, RPL15, RPL8, ECEL1, CD44, OSBPL8, SAV1, NOTCH2, NUP210, TNFRSF10B, SRGN

Column: 41467_2025_61105_MOESM6_ESM.xlsx-Sheet1-Unnamed_1
Genes (46): LMO7, SHROOM1, BICD2, PARP9, CCT4, PPIL1, DNAJA1, CETN2, VIM, SFXN3, HAUS5, SACK1H, HSPA8, CDR2, NUP62, PCM1, DDX46, RECQL, DTX3L, HSPB1, HSPA4, MTCL3, POLRMT, SNW1, GRAMD1B, TUBA4A, KRT8, GRAMD2B, OFD1, BICD1, BAG2, HSPA5, BAG3, CSPP1, GRAMD1A, TRIM29, HSPA9, PHB2, TRIM27, EMD, MCM7, HSPBP1, LAMB3, HAX1, TRIM25, CDR2L

Column: 41467_2025_61105_MOESM11_ESM.xlsx-Figure_1b-Unnamed_2; 41467_2025_61105_MOESM11_ESM.xlsx-Supp_Figure_1a-Unnamed_14
Genes (726): DDX21, CTNNAL1, DERL1, HNRNPK, FBXO3, GFPT1, PSMA5, RAB11FIP5, XIRP2, COPE, CASP14, TNPO2, DDX17, RICTOR, OPA1, CLK4, NAMPT, ZCCHC10, EIF2S1, FRG1, NUBP2, APLP2, RPS21, ATP5F1C, SERPINH1, SRSF11, KDELR1, HLA-A, ATP5PO, PHB2, FLG2, MRPS27, LYST, SSRP1, KRT5, ENY2, CBS, SLC35B2, CCDC171, SLC7A5, FLNA, SLC3A2, SNRPD1, ZNF831, NRXN3, CCDC124, TSR1, FARSA, SQOR, CCT4, HLA-E, ESYT1, SCRIB, RPS9, RPS15, PRPF8, TUBB6, OXA1L, GTF2I, BAG2, NKD2, PRDX1, RPL4, NAP1L1, RANGAP1, DNAJC10, POP1, TUBB4B, SEC24C, EIF3L, RFC3, CCDC51, RPS25, TMED2, UBTF, ELOVL1, SAV1, PDIA3, DTX3L, GPKOW, DOCK7, DARS1, NUP37, RAB14, LANCL1, TRIP6, RUVBL1, KCNJ11, DNAH2, RPL27A, SLC25A5, NAV1, SIRT5, MIF, CDR2L, SACK1H, PRC1, PPP1R14C, PARP9, POLRMT, TRIM25, RPS27L, RPL31, MERTK, ARCN1, SEC61G, SRPRA, RPS24, PEF1, HSPB1, ERGIC1, HSPA5, KRT10, RPS4X, SBSN, KPNA2, GALNT2, RAPGEF2, USP32, XRCC6, PRDX4, RAB9A, PCDHB3, RNF5, VCP, RPL29, IPO4, AMPD2, PHLDB2, XPOT, SRRT, KRTAP3-1, TIMMDC1, PLCG1, RBM17, SLC25A1, MTCL3, SURF4, SUB1, HPS6, KRT6A, TEX14, SLC25A10, PYCR1, ALYREF, SPTLC1, RECQL, SSR1, OSBPL8, HMOX2, EIF3A, EMD, RPN2, PLEC, STT3A, XPO7, HECW1, ACAP2, SRSF2, RPS10, PFKP, PRSS56, TOP1, MUC16, RPS6, DNAJA2, NOTCH2, VWA3A, JUP, HAUS5, TCP1, VDAC2, LRPPRC, TGFBR1, FAR1, SEC13, RPL18, TMED10, SRGN, TJP1, RPS13, TXN, PYGL, PEX16, DIP2B, EIF3F, WDR77, SLC16A3, SQSTM1, DYNC1H1, RAB7A, MTOR, DHX33, DUSP14, RCC2, KANK2, SEC61A1, MRPS23, MCM5, KRT14, KCNC4, GEMIN5, NDUFB11, AIMP2, HAX1, BORCS6, CWC22, SLC1A5, PTPN1, RPL27, EIF3I, CANX, NCAPG, DGAT1, LMO7, TFG, YBX3, DYNLL1, VDAC1, CDH23, MCM7, WRNIP1, TGFBR3, RPL9, CAPZB, FARSB, FN3KRP, POLR2B, C19orf33, TMEM59, SNRNP200, HACL2, NPM1, DHCR7, HNRNPUL1, RPLP1, SKP1, APMAP, BCAR1, RTCB, SLC25A17, CA6, PSMD2, KHSRP, SPDL1, CRIPT, RPL7, HSDL2, TTI1, GRAMD1A, KCTD3, DYNC1I2, RPL19, ATP1B3, RPS12, MAP1A, SLC35E1, SNRPF, E2F7, ARGLU1, ELOVL5, FASN, UBE3C, RPL8, RAB5C, MYO1E, DECR2, IPO9, RPL6, PRPF38A, YBX1, CD44, AGRN, TTC5, ROMO1, TMEM33, RIOK1, U2SURP, AHCYL1, HSP90AB1, RPL32, HSD17B12, CARMIL1, NPHP3, RPS18, HNRNPU, PHAX, FRY, CAPRIN1, RESF1, CBR1, RPL23A, NDUFA9, GPATCH8, SNW1, RPL15, MRPS22, BAG3, CCT3, RPS8, PHKA2, RCVRN, CNBP, GLG1, POR, CYC1, KRT1, IPO5, MICA, SRP68, PTRH2, MEF2B, HSPD1, SNRNP27, KPNB1, LPL, LAMB3, SFXN3, KCNH6, RTN4, CEP128, PTPMT1, NUP160, RPL10, DHX15, TRIM5, MFAP1, CALML5, USP15, CLPTM1L, LARS1, RPL38, CHD1, VIM, SLC38A2, EPPK1, PCM1, RPS2, RPS16, CCDC47, MRPS35, ABCD3, SLC43A3, ATP2A2, IPO7, ATP5MK, MLEC, UNC80, CNOT12, TUFM, RPN1, HLA-C, ZC3HAV1L, CPSF7, ATP5F1A, SBF1, CATSPERG, FANCI, LMF2, IGF2BP1, BICD2, IPO8, MRPL14, NOLC1, MYH9, PHB1, MALT1, XPO6, BZW1, GAPDH, NUP155, RPS19, DNAAF5, CPT1A, RPL30, ALG3, CRNN, ATP1A1, MPO, UBR5, COXFA4, CRKL, S100A9, DSC1, H4C1, KRT16, ISOC2, PKM, SSR4, PIK3CG, PFKL, SEC22B, VAPA, NUCLEOLIN, PDS5A, TBL1XR1, RPS15A, SHROOM1, RPS5, XRCC5, LAMC1, COQ8B, CYB5B, RBBP7, TRAF2, ALB, KCNK1, UNC13C, MTHFD1, H1-10, TNFRSF10B, ASB13, STAT3, MKRN2, KRT7, GEMIN4, NDUFA5, HSPA8, RPS20, IARS1, ECEL1, RPL3, BICD1, RPS17, ALDH3A2, RPL14, RPL22, SF1, EPRS1, TFRC, RARS1, RCN2, SLC25A6, TMEM147, TIMM50, EWSR1, MCMBP, CERS2, APP, ROCK2, LDHB, CETN2, TUBA4A, NCLN, SMC1A, JMJD6, PDAP1, RNPS1, RPS3A, TIMM44, JARID2, NFKB2, SYNCRIP, MCM3, MRPS9, ARF4, ACSL3, PABPC1, KRT8, CEP72, NDUFS3, EIF2B3, TUBA1B, TRIM29, HMGA1, TAF9, USP9X, TRIP13, GCN1, TUBAL3, DEK, ARL1, ASS1, UBE3B, COPA, FAU, XPO1, AIMP1, BSG, CCT2, GIGYF2, DHX9, CSNK1A1, CDK2, CSE1L, PPIB, ABHD10, DSG1, CSPP1, ATP5F1B, KDELR2, ZNF69, CALU, RCN1, SLC25A3, DCBLD2, SERBP1, RPSA, HSPA9, TFB2M, RPL18A, EFTUD2, RPS3, POLR2H, DHCR24, ITM2B, PAN3, HNRNPA3, EIF2S2, CAD, SDC4, PAPLN, UQCRC2, DNAJA3, TMBIM1, RNF213, TCOF1, NUP62, MTMR1, UQCRH, ILF2, TK1, HDAC6, PPP6R1, KRT2, PTPRQ, ESYT2, PLAA, RPL10A, SCD, EIF3M, ZBTB14, SYNJ2, TELO2, LRCH3, UBAP2L, HNRNPD, RPS11, PLP2, SLC2A1, UBR4, KRT18, PDIA6, EIF3G, DNAJA1, TPP2, CHERP, ATP5PD, PDCD6, TNPO3, NUP210, RPS27, NAF1, CPS1, RAB1B, RPL23, SNRNP70, PALLD, TRIM26, NAP1L4, PRB4, HSPBP1, TRIM27, PGRMC1, MRPS21, TNRC6B, RPL37A, HADHA, PCBP2, HRNR, DDX42, PUF60, PKP3, NUP85, RPS14, PLXNB2, UNC50, EEF2, XPO5, RUSC1, SDHA, NFIA, LRRC59, SLC16A1, TXNDC5, HSPG2, RPL5, AP3D1, CTPS1, KARS1, PODXL2, LTN1, EIF3D, KRT6C, ZRANB2, NIPSNAP1, HSPA4, LDHA, HADHB, OFD1, PDS5B, NUDT21, VWA8, TSG101, HSD17B4, SDHB, ARHGEF19, EIF4E2, IRS2, TUBB, PPIL1, HNRNPF, TRIM32, MGST3, PIP, BYSL, RBM39, S100A8, UGGT1, RINL, IPO11, TUBB8, DSP, RPS23, C1QBP, NPTX1, TRIM47, MRPS14, TNPO1, AIFM1, RPLP2, DDB1, LAMB1, TRIM65, NT5DC2, SRP14, SOAT1, ACACA, RPL35, DHRS7B, TRAM1, POLR2L, ABCD1, MRPS5, PPIA, SNRPA1, DDX20, CLTC, DMXL1, U2AF2, PDCD4, ASPNAT, LMAN2, ATP5IF1, ASPH, SLC25A13, IFITM3, FUS, AP3M1, TECR, MRPS7, ZC3HAV1, DAP3, MMS19, MYOF, MRPS34, PSMC1, SNRPD2, ARL6IP4, TXNRD1, LUC7L3, HNRNPM, GNG12, CCT6A, PHGDH, GRAMD2B, PTPRD, PRKDC, SLC25A11, CDC42EP1, TNFSF9, ARHGAP35, POLR2A, PCARE, CIAO2B, CDR2, TCHP, RPL13, CAPZA1, BASP1, ATAD1, CPSF6, DDX5, NAXE, COPB2, SOHLH1, VANGL1, COPB1, KIAA1671, SRP54, RPS29, HSP90AA1, KRT78, PCBP1, DDX46, MRPS15, PHLDB1, RPL12, RPS7, DPM1, SHKBP1, SLC25A4, DNAH8, RPL11, RPL24, ACBD5, CSNK2A2, RUVBL2, LUC7L2, TARBP1, GSR, HIGD1A, DDOST, KRT9, RACK1, PFKM

Column: 41467_2025_61105_MOESM11_ESM.xlsx-Supp_Figure_1a-Unnamed_2
Genes (497): MARS1, S100A11, DNAJC10, RPS8, HSPA1B, MTAP, ABCC6, EIF3G, KRT18, RPS20, PSMB2, PSMD12, SLC3A2, ENO1, TFG, TMA7B, NUCLEOLIN, RCN1, RPL10A, RPL4, KRT9, HSPA9, GLRX3, FLNA, ANP32B, ZRANB2, GAPDH, HNRNPA2B1, ATP5PB, ARPC3, CKAP4, EEF1A1, RACK1, FXR2, GPI, CLTA, RPS25, NASP, RAD23B, RPS28, DYNC1I2, HNRNPM, LOC102724023, PKM, RPS12, EIF3D, RPL19, CCT7, HSPA8, RPL26, CCT5, CALM3, SRP9, RPL6, MBD4, PPIB, TUBA1A, FAU, SERPINH1, RPL35, GLO1, BASP1, TUBB4B, HADHB, RAP1B, ARFIP1, DBT, CPSF6, SIAH1, ACTR3, RPLP0, YWHAE, CPS1, RPS10, LASP1, LDHB, RPL36, PGP, RPL13, EIF3E, RPLP1, LDHA, RPN2, ASS1, DSP, TARS1, SEC22B, CLTC, PSMD2, FASN, ATP2A2, DDX3X, KRT6A, CARS1, UBAP2L, IMPDH2, MAP4, HSPE1, RPS5, LRRC59, CAD, HNRNPUL1, RPS27A, MARCKS, ATP5MG, KRT13, LRPPRC, HSP90B1, PEF1, CNBP, SURF4, EPPK1, AIFM1, MSN, RPL21, CAPN13, YWHAB, HNRNPD, NAP1L4, SEC13, PDCD4, RPL17, SERBP1, CAPZB, CARMIL1, ABHD10, HSPA5, RPL12, HNRNPF, EIF3L, NUDT21, PRDX1, YBX1, VIPAS39, SEC61G, TRIM32, RPS14, UBTF, ILF2, TSG101, EIF3CL, EPRS1, HNRNPC, XPO1, TMEM33, RPS18, CREBRF, S100A8, SSB, DIP2B, MVB12A, VCP, TXNDC5, NFIA, RPL5, PSME3, HSP90AA1, ATP5F1D, POTEI, PDIA3, TUBB, RPS26, TRAP1, NEDD9, CPT1A, FSCN1, CANX, RPS24, RPL34, RPS6, RPLP2, KRT17, RPL11, ANP32A, DYNLL1, SRSF6, LCN1, PYGL, RPL38, RPL18A, ACTB, SPATA7, S100A4, IPO5, RPS13, NDUFS7, ACTG1, TRIM28, TXN, PSAP, FUS, CDK11B, IARS1, KPNB1, XRCC5, ATP5F1C, MIF, PCDH15, CAND1, FN3KRP, KRT10, PRDX5, MDH1, DCD, MYH9, PFN1, C1QBP, PFKM, MDH2, CAP1, PHPT1, GDI2, KPRP, PCBP1, RPS19, SEC23B, KRT20, ANXA2, RPS7, RHEB, EZR, ISOC2, ALDOC, HINT1, ATP5F1B, CAPN2, PPIA, RBBP4, COPB2, H1-5, CS, EIF3B, KRT6B, KHSRP, MYL6, COPA, YWHAG, MRPS27, EIF4B, PRSS1, DAP3, NDUFS3, RPL14, HDAC6, CTTN, RPN1, KRT8, MRPS9, RPL37A, PPA1, CUTA, DDX5, TCP1, LUC7L2, RPL13A, FDPS, RPL30, PSMA1, PTMA, ACAT1, ATP5F1A, HSDL2, CCT4, NDUFS2, ACLY, KRT16, PRDX2, CRKL, KRT7, SLC25A3, SERAC1, SEC61B, RPS21, BTF3, KRT5, PAICS, CAPZA1, XRCC6, TUBB4A, HNRNPU, RPL23A, STIP1, DHX36, RPS15A, TUBB3, HNRNPA0, RPL35A, FARSA, PALLD, FXR1, TIMM50, TFRC, PSMC3, CLIC1, RPL18, EIF2S3, FARSB, SHMT2, KRT1, TKT, NAXE, RPS3A, RPL7, EWSR1, SEC24C, CNN2, ATP5IF1, FLG2, BCAP31, RPL27, DYNC1LI2, NUP155, RUVBL1, PTMS, MCM3, COPB1, UBA1, ANXA5, TUBB6, ARF4, COPG1, SLC25A6, SKP1, VIM, SPRR1B, PTGES3, CSN1S1, ATM, SSR1, G3BP1, RAN, ARHGEF12, THSD7B, PRDX3, U2AF1, PGK1, YWHAQ, CASP14, KRT2, PRKDC, PSMC5, MGMT, DYNLRB2, S100A6, RPS15, SUB1, RPL28, TAGLN2, MCM5, CFL1, NUCKS1, RPL22, PLEC, PA2G4, NPEPPS, AK2, RANBP1, RNF213, MCCC2, FKBP4, SNRPA1, EMD, RPL23, YWHAZ, YWHAH, TPM3, PPP2R3A, PDCD6, CYCS, RPS23, SEC23A, SET, RHOC, ECHS1, PRDX6, SEC61A1, RPS17, LOC100653049, EIF3I, RPL10, HNRNPK, RAB1A, SNRPD1, HSPD1, HNRNPA1, NME2, PGAM1, RPS4X, PHB2, ECH1, HSP90AB1, DYNC1H1, RPS2, COPE, PFKP, EIF3M, DRAP1, CRIP1, CSE1L, ALDOA, EEF1B2, TMSB10, EEF1D, ATP5PO, HNRNPH1, UBQLN2, GEMIN5, PDIA6, NAP1L1, GNG8, HSPB1, CCT3, CCT6A, EIF4H, LANCL1, TUBA4A, POLR2H, SLC7A5, KRT86, DECR2, PCBP2, HSPA4, KRT33B, DDX17, RPL32, NACA, ANXA1, KRT31, ASNS, RANBP2, CBS, PHB1, RPL31, GART, UBR4, EIF5A, RPL8, SYNCRIP, RPL7A, STMN1, RPL15, KARS1, NPM1, PSMA5, PGM1, CTPS1, ALB, CKB, MCMBP, RPL3, AZGP1, P4HB, SMC1A, NUDC, SLC25A5, RAB7A, H2BC12, PEBP1, PHGDH, DDX39B, TPI1, HADHA, AHNAK, KRT14, EEF2, SEC31A, CCT2, NDUFA5, RPL24, CCT8, MTHFD1, BANF1, TMSB4X, EEF1G, POR, RPS16, PPP2R1A, TRIM65, EIF2S1, BSG, RPS9, PCMT1, EIF3A, RPSA2, S100A9, ST13, GSTM3, RRM1, PSMB6, RPS3, RPL27A, H1-3, SUMO3, EIF4A1, HRNR, U2AF2, DHX9

Column: 41467_2025_61105_MOESM11_ESM.xlsx-Supp_Figure_1a-Unnamed_8
Genes (932): GEMIN4, ATIC, CCT3, JAK3, PHB2, SET, NONO, RPL23A, NCAPH, KRT17, RPS3A, TFG, PPIB, CAPZB, PDE3A, TRIM25, PSMD10, DYNC1LI2, CKAP4, NME2, PHGDH, SEC61B, RPS6, ACTG1, GEMIN5, PARK7, SPTAN1, EIF5A, CAPZA1, NUP62, SAR1A, KRT35, HSPB8, EIF2S1, SEC13, ARL1, SRSF7, PSMA7, LIMA1, RPS17, UPF1, SSRP1, ICAM1, RPL31, RPS2, RTCA, PSMA4, TUBA1A, EIF3B, EIF6, SIPA1L1, HSPB1, SPATA7, PDIA3, STRAP, NAP1L4, DDX21, TMA7B, YWHAB, CNP, PDAP1, SNRPA, DSG2, EPPK1, EMG1, AHNAK, RPS15, HBB, TMEM33, SF3B2, RBM14, KRT33B, PSMD8, NUDT21, ISOC2, BAG3, KRT80, HNRNPUL1, HSPA1B, SEC16A, LRPPRC, PFKM, SYNCRIP, RAB5C, ZRANB2, EIF3M, CAND1, DDX3X, NAXE, TFRC, SLX9, NCAPG, XRCC1, RPSA2, KRT31, GAPDH, VTN, PSMA1, SEC23A, CFL2, NUCKS1, KRT10, HRNR, NACA, TADA2B, PRSS1, DHCR24, SSBP1, KANK2, PSME3, KRT83, PHB1, SOD1, TPM1, SND1, RAC3, RAB11B, IGF2BP3, RPLP0, UBQLN2, TRIP13, CBS, RPL32, TMSB10, RPS18, CPSF6, HNRNPU, ILF2, GAB3, NAA15, KRT9, MYO1C, SUB1, CMPK1, TPD52, RTRAF, RACK1, RPL29, SNRPD3, ELOC, HNRNPA2B1, RAB1A, MT1G, SPTBN1, CSNK1A1, DSP, KPRP, RTCB, LDHB, PSMA5, UBA1, PCBP1, MRPL12, BSG, WDR1, MGMT, PABPC4, PSAP, RPS5, EIF2AK2, ELAVL1, PPA1, CUL4B, RPN2, EIF2S3, STK26, YES1, PSMC2, CS, PTPMT1, PPP2R3A, PSMB2, DNMT1, MPRIP, KRTAP11-1, ATP5MG, MOV10, ACTBL2, H2AZ1, TXN, NUDC, SFN, SEC24B, RPL10A, COL16A1, RPL19, DHX30, TUBB, MYO1B, TES, OLA1, CLIC1, EIF4B, CAPZA2, EEF1D, KBTBD3, KRT18, CYCS, SIAH1, LGALS1, NFIA, AKAP8L, APRT, TARS1, S100A6, COMT, C1QBP, RPS4X, GNB1, C3, FBRSL1, CANX, PSMD12, RPS3, RAB40C, GSTM3, RPL37A, PYCR1, TUBB6, MYH10, CNBP, YTHDF3, NUP153, RPL35A, VCL, DNAH8, HNRNPD, IPO9, FASN, BZW2, KIF23, GTF2B, PGP, LDHA, H1-3, SEC61G, NPM1, HSD17B10, ACAT1, OXCT1, LRRC59, EEF2, RPL13, GANAB, PRKDC, MAP4, PCNA, ACTR3, YBX1, ATM, EIF2S2, RPS20, RPS29, RPN1, RPL6, RTN4, TBL1XR1, SENP7, FARSB, POR, AKAP13, ATP1A1, HNRNPA0, ACOT9, FEN1, PGAM1, GMDS, SRSF1, SERBP1, NEXN, HDAC6, H2BC12, RPS21, CAPRIN1, TRMT10C, AP2M1, SERPINH1, ATP5F1A, TPM2, ACLY, MVB12A, GMPS, SUCLG1, PSMC1, RPL14, YWHAZ, KHDRBS1, RPS27A, TXNDC5, RPL18A, GLO1, RAB10, UBE2N, RPS7, RBM39, DHX9, SPECC1L, ATP5PO, LANCL1, IGF2BP1, PRKCSH, ENO1, MAT2A, GNG8, PRPF8, RPS23, IPO5, PYM1, SEC23B, RAB14, SSB, DDX6, PHKB, SLC25A3, PPIA, RUVBL2, KNL1, MRPS23, SNRNP70, PGM1, EIF3CL, RAI14, HPD, NPEPPS, CSDE1, EIF2A, TRAP1, DNAJC10, TRIM27, VARS1, SRSF3, PKP3, UGGT1, LMNA, STMN1, PRRC2C, SMC2, RPS11, RPL28, BANF1, RPS8, CDC37, DIP2B, TRA2B, KARS1, PCK2, UBAP2L, PMPCB, STIP1, ASTL, SLC25A6, ACTB, GDI2, COPA, YBX3, TFAM, PRPS2, COPB1, ARPC3, SEC24C, TMEM109, DNAJB6, COPB2, HADHB, MYH14, G3BP2, AHSA1, JAK1, SQSTM1, RRP12, EIF3A, HNRNPR, POTEI, EIF4G2, GNB2, RPA1, LUC7L2, IQGAP1, S100A4, FERMT2, P4HB, RPL30, PYGL, PRDX2, SACK1B, SLC27A2, RPS19, SLC7A5, DYNLL1, HSPE1, AK4, RPS16, CAMK2G, CCT5, EMD, DDX39B, SURF4, MAPRE3, DCTN4, SRP68, TNPO1, CUX1, KRT7, TUBA4A, EFTUD2, ARF4, ATP5PB, KPNB1, G3BP1, ADNP, HSPA6, TMPO, SETD3, CRKL, SHMT2, CPT1A, HSP90B1, KRT8, SEPTIN9, PALLD, HNRNPF, DYNLRB2, ATP5F1C, EIF4A3, CAD, U2AF1, SEC24A, DNAJA1, TIMM50, DNAJB4, EEF1G, ALYREF, KRT16, RPL34, LUC7L3, SRSF6, FLII, KRT6A, GPI, XPOT, PDCD4, RNF213, ATP2A2, FUBP1, LIG3, RBMXL3, KRT82, YWHAG, PTMS, PPP6R2, AP3D1, SLC1A5, RECQL, EEF1A1, PTBP1, TTC27, CCN1, CPS1, MYL6, ZC3HAV1, AGO2, MBD4, ECHS1, HNRNPM, OGDH, EPRS1, MSH2, MYO5C, MTAP, GNAI3, CALD1, MCM3, RAD23B, TUBB4A, USP5, LARP1, MARS1, SNRPD1, RPS25, TUBB2A, EIF3D, ACAA2, RPS14, FN3KRP, ANXA2, CORO1C, TMOD3, CREB1, LCN1, HLTF, MISP, RARS1, PCBP2, LGALS3BP, ANXA5, PSMD2, PFKP, MTHFD1, C19orf53, USP9X, RRM1, EIF3G, RPL5, CCT2, S100P, GLRX3, U2AF2, PEF1, PRMT1, PRPF3, FDPS, DNAJA2, BTF3, ATP5F1B, MSH6, TAGLN2, DBT, BCAP31, ETF1, RPLP2, KHSRP, MSN, MYO5A, GFPT1, RPL7A, NDUFS2, CCT7, DDX5, RPL27, SNRPA1, RPL7, RPL4, SMC4, RPL3, DUT, DYNC1I2, CCT8, DBN1, FXR1, TPI1, PSMF1, SERPINB6, RRAS, NNMT, SRSF10, DES, PSMD11, KRT6B, YWHAQ, MYL6B, ABHD10, RBBP4, MYL12B, CSE1L, CUTA, RPS28, SRP14, ERBIN, CTTN, RPL8, RPL15, PEBP1, GNAS, VGF, RPS27L, NUCLEOLIN, IPO7, RPS15A, ILF3, RPS13, CRIP1, NDUFS3, LARS1, RPL36A, DHX15, PRDX1, MTDH, SF3B4, TUBB4B, SRSF11, CCT4, ACTA2, HSPH1, TRIM29, ELOVL1, HNRNPL, VIPAS39, PTMA, ITGB1, H1-10, ACTR1A, UBTF, RPS27, RPL22, HSPA5, DCD, AIMP1, GNB4, CALU, MTMR11, HNRNPC, COPE, BAG2, KRT14, SMC1A, MYO1E, RECQL5, MYH9, SPC24, EIF3I, MYL9, PSMD5, PPP1R12A, RPS10, DAP3, TRMT112, CCT6A, FUS, PGD, HSPD1, SACK1H, PKM, LGALS3, QARS1, RPS24, RPL24, RPL35, ANP32A, PAICS, CORO1B, PSMB1, CALM3, PRIM2, YWHAE, KRT20, RPL13A, RPS12, RCN1, RPL17, PRDX3, ALB, SEC61A1, KRT2, FAM120A, LMO7, NDUFA5, DRAP1, DNAJB11, ST13, SF1, FXR2, SSR1, PSMC6, EEF1B2, NEDD9, FSCN1, ARHGDIA, HADHA, ETFA, TUBA1C, GBP5, NUP155, RPL23, CYFIP2, KRT85, RACGAP1, EIF4A1, PFKL, XPO1, EIF1, RPL10, LONP1, FLNA, DSTN, PFN1, MCM7, PGK1, ASS1, RPLP1, TARDBP, MIF, SLC3A2, UMPS, CKAP5, IMPDH2, FAU, MCM5, KPNA6, MAIP1, SON, GRWD1, KPNA2, RFC3, SRP72, SYNE1, ANXA1, RPL27A, TGFBR1, YARS1, CD59, AP1M1, GART, AP3M1, TUBG1, RANBP1, RPL12, CDK1, TCP1, TRIM28, RHEB, NAP1L1, NTRK1, JUP, GLUD1, EIF3L, SLC16A3, PRSS56, EIF3K, THSD7B, QSER1, HSPA9, SKP1, NDUFA9, MDH1, PSMC5, RPL18, PARP1, H1-5, TPM4, ABCF1, EIF4H, ELP1, EFHD2, AIFM1, YTHDF2, CORO2A, PSMC3, EIF1AY, SFPQ, PDCD6, CNN2, IARS1, CRTAP, RBCK1, RPS26, CDC27, RPL26, BASP1, DNAJA3, GRPEL1, EWSR1, DOCK7, KRT13, ATP5MF, MSI2, CLTC, XRCC6, PTGES3, DDX1, RHOC, LRRC47, DHX36, TUBAL3, LARP4, RCC2, PIGG, CAPN2, CLINT1, ECPAS, KRT36, RPS9, CKB, MDH2, HNRNPDL, CREBRF, LASP1, HSP90AA1, HDLBP, MATR3, RAB7A, ALDOA, FARSA, H2BC11, TOMM34, ECH1, MAP7, TPM3, GNG12, PPP2R5D, SEC22B, HNRNPH1, KRT24, PSMB3, CLTA, FKBP4, CHPF, FLG2, HNRNPK, XRCC5, RPL36, RPL21, SNRNP200, SRP9, PAK1IP1, CTPS1, SLC25A5, ARCN1, HSPA8, RPL36AL, HNRNPAB, POLRMT, LOC100653049, PHPT1, S100A11, RUVBL1, LIMCH1, PPL, KRTAP13-2, CPA1, HINT1, GRSF1, C1orf167, CFL1, RPL11, RPL38, PUS1, RAP1B, ABCF2, AK2, TUBB3, HSPA4, HNRNPH2, RBX1, CAP1, SUMO3, EIF3E, PSMD3, ARF3, MRPS27, PABPC1, ADRM1, COPG1, CTNND1, ECEL1, MRPS9, MARCKS, SCD, VCP, ELOB, SNRPB, PDIA6, EIF3F, PA2G4, ESYT1, PLEC, EIF5B, CD55, TIMM44, PSMA6, DRG1, SLC38A2, MCMBP, PCMT1, ERP29, SRSF2, WDR17, TIMM13, SKIC2, CALR, AP3B1, NAMPT, ASNS, EIF4G1, SNRPD2, FKBP1A, HNRNPH3, AHCY, RAB3GAP2, GCN1, SUCLA2, PDLIM5, ALDOC, EZR, RFC4, CDC42, UNC45A, RCN2, RANBP2, TRIM32, CTNNA1, TMSB4X, KRT1, TSR1, CSN1S1, HSP90AB1, BZW1, TRIM65, MYH11, NSUN2, PPP1CB, KCMF1, PRDX6, ILK, SKIC8, UBR4, LRRFIP2, SRPK1, LTV1, RAN, HNRNPA1, KRT5, POLR2H, DDX17, STAT3, CARMIL1, DDHD1, BUB3, ARHGEF2, PPP2R1A, CNOT12, PRDX5, VIM, NUBP2, PRPF19, DYNC1H1, PSMC4, KRT86, PSMB7, DPM1, RICTOR, TKT, TSG101
